Paper: PMC12024589
Gene lists read by software from the paper's tables and supplementary files (Rummagene). Names were converted to human gene symbols, whatever the organism studied; row order is not kept.

Column: biomedicines-13-00957.nxml-Table_1-Exposure
Genes (6): CCL19, IL27RA, JAK2, OSM, SELL, VCAM1
